Paper: PMC12808897
Gene lists read by software from the paper's tables and supplementary files (Rummagene). Names were converted to human gene symbols, whatever the organism studied; row order is not kept.

Column: mmc1.xlsx-Summary-Unnamed_2
Genes (49): RTN3, SLC33A2, AASS, ACAA2, HMGN2, APTX, RCBTB2, ZNF426, SLC6A6, CTBS, BRIX1, WDR35, TRMT1L, TMEM177, CBX7, LYRM2, GSTM5, PIH1D1, SLC35F6, IFI30, EPN1, DUSP12, MDK, RALB, PECR, ATXN3, SIRPA, H1-4, VWA1, LRRC14, CCN3, H1-0, MYO1B, KEAP1, GSTM4, H3-3B, TMEM231, PLEKHD1, F8A1, ARG2, TKFC, PRRT2, MAP1A, POLL, TXNDC15, RBM42, RTN1, ABCG2, DALRD3

Column: mmc2.docx-0-Gene_symbol
Genes (50): DALRD3, RTN1, ABCG2, TMEM231, RALB, CTBS, ZNF426, MYO1B, H3-3B, PRRT2, BRIX1, DUSP12, POU2F1, IFI30, ARG2, PLEKHD1, GSTM4, MAP1A, H1-0, SLC6A6, ATXN3, RCBTB2, SIRPA, PIH1D1, GSTM5, ACAA2, APTX, H1-4, LYRM2, F8A1, TMEM177, SLC35F6, VWA1, KEAP1, POLL, EPN1, WDR35, MDK, SLC33A2, CCN3, HMGN2, CBX7, TKFC, TXNDC15, RTN3, TRMT1L, PECR, RBM42, LRRC14, AASS
